Paper: PMC6478910
Source: Rummagene, which extracts columns of genes from supplementary tables. Genes are given as human symbols even where the study used another organism, and not in the table's order.

Column: 41467_2019_9800_MOESM4_ESM.xlsx-GlyGly_Vps1118_All_csv-Unnamed_6
Caption: RING domains like those found in Vps**1**  Supplementary Data 1
Genes (197): AARS1, AASDHPPT, ABCD3, ABHD3, ACSL4, ADRM1, ALDOA, ALDOC, ATP2A2, ATXN3, AZIN1, BAG2, BTF3L4, CANX, CBS, CFAP36, CHRNA5, CKAP2, CLCC1, CLINT1, CLPB, DBN1, DCUN1D1, DNAJA1, DNAJA2, EEF1A1, EEF2, EIF1AX, EIF3A, EIF3C, EIF3E, EIF3G, EIF4A1, EIF5A, ELOVL1, ENO1, FADS2, FAM199X, FASN, FGFR1, FGFR2, FKBP4, FLOT1, GJA1, GMPS, GNAS, GNL3, GTF3C4, H1-2, HAT1, HECTD1, HIVEP1, HLA-A, HNRNPD, HNRNPL, HNRNPM, HSDL1, HSP90AB1, HSPA1B, HSPA6, HSPA8, IKBKG, ILF2, IMPDH2, JUP, KCTD10, KIDINS220, LARP1, LMAN1, LMAN2, LMF2, LMNB2, LSS, MAGED1, MAPRE1, MARCHF6, MCM6, MCM7, MED12, MKLN1, MORF4L1, MSMO1, NAA50, NDFIP1, NOMO3, NSFL1C, PABPC1, PCM1, PEPD, PHGDH, POLR2A, PRDX3, PRPSAP1, PRPSAP2, PSAT1, PSMA1, PSMA4, PSMA5, PSMC2, PSMC3, PSMD1, PSMD4, PSMD7, PSMF1, PTBP3, PTDSS1, PTGES3, PWP1, RAB3GAP2, RABEP2, RAC1, RAD23A, RAD23B, RIOK3, RNF125, RPL10A, RPL11, RPL13, RPL13A, RPL15, RPL17, RPL18A, RPL19, RPL21, RPL22, RPL23, RPL23A, RPL26, RPL26L1, RPL27A, RPL28, RPL29, RPL3, RPL32, RPL35, RPL35A, RPL37, RPL3L, RPL4, RPL5, RPL7, RPL7A, RPL9, RPLP0, RPS17, RPS2, RPS3, RPS6, RPS8, RRM1, SAE1, SC5D, SCD, SEC61A1, SERPINH1, SF3B3, SFPQ, SLC12A2, SLC1A3, SLC20A2, SLC2A14, SLC2A3, SLC39A14, SLC43A1, SLC6A6, SLC6A8, SLC7A11, SNRPE, SPART, SPATA17, SPCS1, SPTBN1, SRPRB, SSBP1, STOM, TARS1, TBCB, TBL1XR1, TCEAL8, TLE4, TMEM161A, TMEM41B, TOMM20, TP53, TXNIP, TXNL1, UBAP2L, UBC, UBE2L3, UBE2O, UIMC1, USP16, VCP, XPC, XPR1, XRCC5, ZZEF1
